Gene lists read by software from the paper's tables and supplementary files (Rummagene). Names were converted to human gene symbols, whatever the organism studied; row order is not kept.

Genes (135): A2M ABCG2 ACE ADAM8 ADAMTS4 ADORA2B ALPL AMPD3 ANXA9 ASIC3 ATF3 BAMBI BCL2 BMF C1R CCL11 CCNA2 CCND1 CD14 CDCA3 CDCA8 CDH1 CDK1 CEBPB CEBPD CEBPG CLDN1 CLU CREM CRISPLD2 CSRNP1 CX3CL1 CXCL1 CXCL8 CXCR4 DDIAS E2F1 E2F7 EBI3 EFEMP1 EGLN3 EGR1 ELF3 ENPP1 ETV1 FADS2 FAS FGF18 FGF2 FN1 FOSL1 FOXP1 GAD1 GBP4 GDF15 GINS2 GJA1 GLI2 HERC5 HGF IFI16 IFIT2 IFRD1 IGFBP3 IGFBP4 IGFBP6 IL18R1 IL1B IL1R1 IL32 ITGA3 ITGA6 ITGAM ITGB8 ITPKB KCNC4 KIF15 KNSTRN KRT19 LAMC2 LOXL4 MAFA MAN1A1 MCTP1 METRNL MGLL MMP1 MMP12 NAMPT NFATC2 NRP1 OSMR PAK1 PCDH1 PCNA PIM1 PLAT PODXL POSTN PTGDS PTGIS PTGS1 PTHLH PTPRN PTX3 RACGAP1 RCAN1 RELB RFC3 RSAD2 SAA2 SCARB1 SCNN1A SCX SERPINA3 SERPINB8 SLC1A3 SLC20A1 SLC25A4 SLC7A11 SNAP25 SOCS3 SOD2 SOX2 SPP1 SRGN TACC3 TGM2 THY1 TMEM132A TNF TNFAIP3 TNFRSF19 TP63 UAP1
Column: jitc-13-3-s005.xlsx-IL1-HPNEG12D_IL1B; jitc-13-3-s005.xlsx-IL1-Panc1_IL1B; jitc-13-3-s005.xlsx-IL1-MiaPaCa2_IL1B

Genes (199): A2M ABCG2 ACE ADAM8 ADAMTS4 ADORA2B ALDH3A1 AMPD3 ANKRD1 APOBEC3B ARHGEF6 ARID5B ATF3 AZU1 BAMBI BCL2 BDNF BIRC5 BTG3 BUB1B C1S CALR CCDC15 CCL11 CCND1 CCND2 CD14 CD70 CDC25C CDH1 CDH3 CDK2 CEBPB CEBPD CEBPG CLDN1 CLU COL16A1 COL4A3 COL5A1 COLQ COXFA4L3 CREB3L3 CREM CRISPLD2 CRLF1 CTSC CTSK CTSL CX3CL1 CXCL1 CXCL8 CXCR4 DDIAS E2F1 EBI3 EGLN3 EGR1 ELF3 EMP2 ETV5 FADS1 FAS FASN FGF18 FGF2 FN1 FOSL1 FOSL2 FRMD6 GATA2 GBP4 GDF15 GJA1 GPER1 GSTM2 HAS3 HCN3 HERC5 HGF HIVEP3 HMGN3 HMMR IFI16 IFIT2 IFIT5 IGFBP3 IGFBP4 IGFBP6 IL18R1 IL1B IL1R1 IL27RA IL32 IL34 INSIG1 ITGA6 ITGAM ITGB2 ITGB8 KDM4D KIF20A KLF5 KLF7 KLHL21 LAMC2 LAMP3 LRG1 LSS LTB LTB4R LTB4R2 MAFA MAFF MALL MAN1C1 MAT2A MCAM MCM3 MEOX2 METRNL MFSD2A MGST1 MMP1 MMP12 MSLN MST1 MYBL2 NAIP NAMPT NCF2 NET1 NFATC2 NOXO1 NRP1 NUAK1 OASL OLFML2A OSMR PC PCDH1 PCNA PCSK9 PDE7B PGF PIM1 PKMYT1 PLAT PLEKHG1 PLIN2 PMAIP1 PODXL POSTN PPP1R3C PTGIS PTGS1 PTHLH PTPRN PTX3 RAMP1 RARRES2 RASSF7 RBP1 RCAN1 RELB RGS2 ROBO1 RRAD RRM1 RRM2 RSAD2 S100A16 SAA2 SCARB1 SCNN1A SERPINA3 SERPINB8 SLC12A6 SLC1A3 SLC1A4 SLC20A1 SLC43A2 SLC7A11 SLC7A8 SOCS3 SOD2 SOX2 SPOCK1 SPP1 SVIL TGM2 THY1 TLR6 TNC TNF TNFAIP3 TP53I3 TP63 TST
Column: jitc-13-3-s005.xlsx-TNF-HPNEG12D_TNF; jitc-13-3-s005.xlsx-TNF-Panc1_TNF; jitc-13-3-s005.xlsx-TNF-MiaPaCa2_TNF

Paper: PMC11931939
